Gene lists read by software from the paper's tables and supplementary files (Rummagene). Names were converted to human gene symbols, whatever the organism studied; row order is not kept.

Genes (10): CALR IRF8 TGFB1 CD163 ITGAV CD99 TNFRSF1B MRC1 CD14 IFNGR1
Column: 41590_2025_Article_2387.nxml--Antibody

Genes (61): NOTCH1 AGAP3 PLXNB2 CORO7 SH3BP2 RHOQ RGCC PPIF BHLHE40 NCOA3 IER3 PIM3 FLOT1 SIRPA CCDC97 RPLP2 TGFB1 MN1 ICAM1 ENG MTMR3 ATP6V0A1 STK24 CAMK1D SEMA6B AHRR SH3GL1 SCO2 TTC7A NCOR2 TIPARP SKIL EEPD1 CCNL1 ABHD12 CYP1B1 ABR SMAD7 ZDHHC7 CLMN SERPINE1 RPL41 COTL1 ZNF385A CEBPB CDC42EP3 TUBGCP2 CD68 SLC16A6 SEMA4A ZMIZ1 VEGFA ZBTB7A TCP11L2 LMNA RELT CLIC4 RXRA ITGA5 PITPNA ABCG1
Column: 41590_2025_2387_MOESM5_ESM.xlsx-MotifEnrichments_new_MOESM5-Unnamed_8

Genes (145): RXRG FERD3L ZNF528 CREB1 FOXB1 FOXL1 NR5A1 ESR1 MEIS2 ESR2 SREBF1 USF2 MEIS1 ESRRA FOSL1 NFIL3 ETV2 ZIC4 JDP2 HES5 IKZF1 PRDM4 ZBTB7C PKNOX1 VDR REL MYC ZBTB18 ESRRB NHLH1 EMX1 SPI1 NR1I2 BACH2 THRB GLIS2 USF1 HOXB3 ELF5 DRGX THAP1 RFX2 RXRB FOS GABPA FOXI1 ZNF140 NKX2-2 NR1D2 ZNF449 EBF1 MXI1 PPARG ETV4 ETV6 HAND2 STAT3 FOXO6 NR6A1 MTF1 RBPJ RFX1 SMAD3 JUND BATF RFX5 FOXD2 NR2F2 EBF3 FOSL2 PRRX2 TFAP2A MYCN ZNF317 GLI2 NR4A2 BATF3 ZBTB7B ETV1 HES2 PDX1 TEAD4 FOXP3 IRF1 NFE2 RFX4 ZKSCAN5 MITF NFKB2 BACH1 STAT1 TWIST1 ZNF740 NR2F1 NEUROD1 MAX NFIB ETS2 NR2C1 JUN EGR3 REST ATF2 ZIC5 JUNB MSANTD3 SPIC KLF17 SREBF2 ZBTB26 PAX5 RELB ATF4 NFKB1 GSX1 RORA ELF1 HOXB2 ZSCAN4 SPIB PPARD GLI3 NR2C2 RFX3 PLAGL2 ZBTB12 PBX3 MEOX1 EHF MZF1 TEAD1 RELA TFE3 ELF3 SMAD5 NHLH2 TFAP2C HEY2 NFE2L1 MAFK TFAP2B HEY1 FOXO4 INSM1 BCL6B
Column: 41590_2025_2387_MOESM5_ESM.xlsx-MotifEnrichments_new_MOESM5-Unnamed_11

Paper: PMC12864029
